Paper: PMC5355108 (part 4 of 4)
Source: Rummagene, which extracts columns of genes from supplementary tables. Genes are given as human symbols even where the study used another organism, and not in the table's order.

Column: oncotarget-08-13413-s006.xlsx-R2-Gene_names
Caption: LC-MS/MS. A total of 1550 N-glycosites were identified, which mapped to 749 protein groups (**Supplementary Table 5A**)
Genes (598): TMEM248, LRRC4B, NT5E, MELTF, NEU1, SEMA4B, RNF149, DKK3, SEMA4C, IGSF1, MINPP1, PCDHA12, ATP1B1, FBN2, CLDND1, TFRC, SEMA3F, CPQ, ADAMTSL4, PTPRG, EFNB3, PCYOX1, SIDT2, CLCN5, PRG4, POGLUT3, SLC29A1, HEXA, SIL1, HS2ST1, ICAM1, C1orf159, NOMO1, ANGPT1, CD47, EPHA2, SIAE, FKBP10, CNNM4, SERPINE2, SULF2, DSC2, CSF2RA, ITGA7, BSG, ELFN2, CD58, VASN, TPBG, THBS1, EXTL2, FAM171A2, ITGB8, TOR1AIP2, ACTB, SEL1L3, ANTXR1, TOR1B, ST6GALNAC6, TFPI2, CTSA, PRNP, COL6A2, LPL, CPVL, FGFR3, CD59, COL6A1, CDH13, SLC6A8, CPM, PACC1, ADORA1, PLBD1, PPIB, PPT2, VSIG10, TWSG1, ENTPD7, UGT8, P3H2, MGAT4B, EFNB1, GUSB, SUMF1, F11R, MBTPS1, DGCR2, NECTIN1, TMEM87B, FKBP14, AGRN, SV2B, DSC3, PSAP, LAMB2, CRTAP, INSR, MCOLN1, FOLR1, LTBR, SSR1, BGN, EPHB2, MICA, NAGLU, ATP6AP1, TPP1, FAS, TSPAN6, WNT5A, F3, B4GAT1, EGFR, ADAM10, PRSS21, CLPTM1, RTN4R, IFNGR1, LAMA1, TMEM9, PCDHGB4, PLA2G15, CHRDL1, SLC12A2, LMAN2, LPAR3, RYK, PLVAP, TMEM181, NDST2, RPN2, GLMP, TSPAN4, LAMP3, MRC2, TSPAN3, LGMN, SLC2A4, LRPAP1, CD55, FN1, GALNT11, GPR161, SCARF2, JAM2, GDPD5, ULBP2, TMEM63C, CADM4, STT3B, EFCAB8, ANGPTL6, SEMA3C, NAGA, CLU, FLT4, ENPP4, MICB, IGSF8, CD63, OLFML3, TNC, COLGALT1, LAMA4, APMAP, ADAM15, P2RX4, CNNM3, ITGB4, OGN, ITGB5, TMEM106C, QSOX2, B3GNT2, FGFR1, PBXIP1, GAA, C1QTNF3, TTC17, HGSNAT, DCBLD1, ABCA3, SLC6A15, IFNAR1, ITGA4, SLC46A1, FKBP7, HLA-DRB1, CD274, CLCN2, LRRC8E, PIEZO1, CHPF2, RXYLT1, LY6K, PLXNB2, CLPTM1L, SCARB1, SIRPA, GPC1, WNT5B, SLC23A2, CHST7, SLCO4C1, LIPA, CDC50A, ATP6V0A2, CRIM1, CHST12, LAMA5, POMT2, IGDCC4, TMEM63A, CADM1, BST2, MASP1, PLXNA3, P4HA1, DPP7, MST1R, JKAMP, SUN2, TMEM131, CSPG4, SLC6A17, ACVR2A, SLC44A2, SLC13A5, MRGPRF, GNS, DNASE2, ITGB2, PANX1, TNFRSF1A, GINM1, FBLN1, SLC36A4, FLRT2, CHST3, MAN2B1, ECE1, GFRA1, CEMIP2, TGFBR2, PTPRM, SLC9A6, ACP2, ELFN1, TMEM219, AXL, CD109, BSCL2, GPM6A, NECTIN2, STIM1, LAMP2, ABCC5, SCARB2, IGFBP3, SERPINB7, ATG9A, GGT7, EPHB4, MFAP5, FGFRL1, PTTG1IP, ITGB1, TXNDC11, LGALS3BP, ITGAV, GALNT1, NPC1, OPCML, ADAM17, PLAU, TSPAN13, EMC1, EFNA4, BCAM, SMPDL3B, LAMB1, GXYLT1, SLC15A4, HLA-A, TTYH3, ERBB2, SLC39A14, FGL2, CADM2, ANPEP, SEZ6L2, ASAH1, TMED4, PODXL, HLA-C, F11, IL1RAP, IL36R, KIRREL1, NAAA, MAN2A2, S1PR2, LMBRD1, HSP90B1, NRP1, POGLUT1, BST1, LRP1, ERO1A, SGCB, PODXL2, TYRO3, NCAM2, NCSTN, SLC3A2, SLC12A5, SLC43A3, EMP1, EFNA5, CNTNAP1, GNPTAB, PTPRS, SLC1A5, PTPRK, NCLN, IL7R, OSTM1, ERBB3, ATP6V0E1, SPPL2B, TNFRSF8, MIA3, TXNDC15, ST3GAL2, GLT8D1, ALG9, KITLG, TPCN1, THBS2, HLA-DQB1, IGSF3, ERLIN2, FUT4, TSPAN15, P3H4, SLC9A7, COL12A1, CILP, LAMP1, GGH, FSTL1, MYORG, HLA-B, TM9SF3, SEL1L, BTN2A1, PTPRJ, PSG9, ABCB1, FGA, ATRN, TMEM67, FUCA2, IGF2R, PGAP6, SORT1, SLC22A5, GPR107, MAN2A1, M6PR, NPC2, GBA1, CLN5, ICAM5, SLITRK4, EPHB1, LNPEP, FMOD, CHST11, ITGA5, CDH2, GOLM1, GOLM2, GRN, POFUT2, DSG2, CSPG5, THSD1, LTBP4, TMED9, PLBD2, CD70, PLOD1, SDK1, CD40, CTSC, PLAUR, CLMP, TMEM245, ADCY9, ASPH, ATP6V0A1, PCDHA5, CHST6, NEGR1, ICAM2, IL17RA, NCAM1, LAYN, SLC4A7, CLDN12, F2R, PLOD3, PVR, HYOU1, S1PR1, CTSB, LRRC8B, HSPG2, PNPLA6, ADGRG2, HEG1, OSMR, MGAT5, TSPAN9, CRELD2, MAN2B2, PCDH7, LY75, CDH4, PLOD2, RFNG, FKBP9, CELSR1, MILR1, TIMP1, SLC8B1, ITGA2, S1PR3, APP, CACNA2D1, HSPA13, SEMA3E, ENG, GPR176, CANT1, SUMF2, SLC26A2, MPZL1, EMP3, HRH1, TNR, RCN1, LMF2, ABCA2, ITFG1, CTSL, OGFOD3, PLAT, SLC1A4, CD151, ITGA6, MSLN, TGFB1, FZD9, CEACAM1, ERO1B, DAG1, ARSB, ATF6, THBS3, TOR2A, B4GALT6, EXT1, PIGS, LRP10, QSOX1, PRCP, ST3GAL4, EXT2, IL6ST, BDNF, ADAM19, ST6GALNAC4, SLC39A6, FKRP, ATP1A2, FAM174A, GRIA2, BPNT2, CCDC80, PLXNA1, PTPRF, BMP1, MCAM, P4HTM, ICOSLG, MERTK, SLC2A1, SYPL1, ALCAM, S1PR5, PPT1, FAT4, SCAP, TM2D3, SLC7A1, GLB1, TFPI, NOG, PRKCSH, CD44, TMEM87A, NID2, MME, CILP2, GLA, ADGRG6, CCDC126, CREG1, ALPL, BMPR2, ERVMER34-1, CD276, NECTIN3, DCBLD2, LAMC1, LCAT, CTSV, ROBO1, ATP1B3, MMP1, CTSF, CALU, PRSS23, SUCO, ITGA1, SPRING1, NOP56, VSIR, BTD, FBN1, COL5A3, MET, GLG1, SLC12A9, IGF1R, ABCC1, PTGFRN, CXADR, ADAM9, FAP, FAT1, IKBIP, NUP210, SEMA7A, PLPP1, PTK7, POGLUT2, LRP8, CNNM2, SSR2, HS6ST2, CD46, NOTCH1, ACTG1, B3GALT6, SV2A, CD164, TMEM179B, LRRC15, EFCAB14, L1CAM, ANO6, SEMA3D, LRP4, SLCO4A1, CPD, GPR39, DPYSL2, PON2, NCR3LG1, SLC2A13, STT3A, POFUT3, SPPL2A, TM2D1, EMB, SHISA9, APLP2, TOR4A, NEO1, FUCA1, CD82, PLTP, ITGA3, SLC11A2
